Gene lists read by software from the paper's tables and supplementary files (Rummagene). Names were converted to human gene symbols, whatever the organism studied; row order is not kept.

Genes (28): AASDH, AKAP6, ANK3, C5orf24, CDC42BPA, CLIP1, CMYA5, CSPP1, FILIP1, FMNL2, FXR1, GOSR2, IL6ST, KITLG, MEF2A, POFUT4, PPIG, RASSF4, RBL2, RUFY3, SMCHD1, SOS2, SRPK2, TDRD3, THRAP3, UBXN4, USP16, ZEB1
Column: Table2.DOCX-0-Gene_Symbol
Caption: expression profiling in the skeletal muscle of normal (NGT), glucose intolerant (IGT) and type **2**  Click here for additional data file

Genes (20): FOXO3, FOXO4, IL6, IL6ST, INSIG1, INSRR, JAK1, RBL2, SHC1, SIRT1, SMAD2, SMAD3, SMAD7, SOAT1, SOS1, STAT4, STX1A, USP16, XYLT2, ZEB1
Column: fphys-08-00013.nxml--Gene_Name
Caption: and type 2 diabetes mellitus. The genes sirt1, pdgfra, shc1, sos, and sos1 predicted 7**3**  miRNA targets related to T2DM-related gene signaturesINSIG1INSRRSocsPdgfrbSTATegfrSMAD7SMAD3USPJAKSrcUSP16SOSJak2SMAD2Stat3Mapk14pdgfraSTAT4SHC1SOS1FOXO4sqstm1FOXO3socs3IL6Fgfr1foxo1STX1Aeif4eJAK1ZEB1IL6STasphRBL2SIRT1

Paper: PMC5264126
